Paper: PMC5864832
Gene lists read by software from the paper's tables and supplementary files (Rummagene). Names were converted to human gene symbols, whatever the organism studied; row order is not kept.

Column: 41467_2018_3523_MOESM6_ESM.xlsx-Supplementary_Data_3-Unnamed_2
Caption: BioID datasets and even with other cell types. To test this we selected seven studies1**3**  Supplementary Data 3(XLSX 15 kb)
Genes (17): H2BC21 LATS2 LMNA MED20 MED23 MED4 MOB1A MOB1B NUP43 POLG2 PPP6R2 SIRT4 SLMAP SMG5 STRN3 UPF1 UPF2

Column: 41467_2018_3523_MOESM4_ESM.xlsx-a-Unnamed_0
Caption: (cor = 0.88–0.99) single-step affinity purification results as vector with only StrepIII-tag (Supplementary Fig. **1d**)  Supplementary Data 1(XLSX 794 kb)
Genes (24): ACOX1 AIFM1 ARPC1B AURKAIP1 AURKB BET1 CDK7 CDK8 COX14 EEA1 GSK3B HK1 LAMP1 LMNA MED13 MGST3 PDK1 RAB11A RAB5A RAB9A SCO1 SFXN1 TOMM20 TOMM22

Column: 41467_2018_3523_MOESM4_ESM.xlsx-c-Unnamed_0
Caption: (cor = 0.88–0.99) single-step affinity purification results as vector with only StrepIII-tag (Supplementary Fig. **1d**)  Supplementary Data 1(XLSX 794 kb)
Genes (24): ACOX1 AIFM1 AURKAIP1 AURKB BET1 CDK7 CDK8 COX14 EEA1 GSK3B HK1 LAMP1 LMNA MGST3 MRM1 PDK1 PTH2 RAB11A RAB5A RAB9A SCO1 SFXN1 TOMM20 TOMM22

Column: 41467_2018_3523_MOESM4_ESM.xlsx-c-Unnamed_3
Caption: (cor = 0.88–0.99) single-step affinity purification results as vector with only StrepIII-tag (Supplementary Fig. **1d**)  Supplementary Data 1(XLSX 794 kb)
Genes (2260): AAAS AARS2 AASS AATF ABCB7 ABCD3 ABCE1 ABCF2 ABHD10 ABI1 ABI2 ABL2 ABR ABT1 ACAA1 ACAA2 ACACB ACAD11 ACAD9 ACADM ACADSB ACADVL ACAT1 ACBD3 ACBD5 ACO2 ACOT1 ACOT2 ACOT8 ACOT9 ACOX1 ACOX3 ACSF3 ACSL3 ACSS1 ACTBL2 ACTN1 ACTR10 ACTR1B ADAM10 ADAM15 ADAM9 ADCY9 ADD1 ADD2 ADD3 ADNP AFDN AFF4 AFG3L2 AGFG1 AGO2 AGO3 AGPS AHCTF1 AHCYL1 AHCYL2 AHNAK AHSA1 AHSG AIFM1 AIMP1 AIMP2 AK2 AK3 AK4 AKAP1 AKAP11 AKAP12 AKAP8L ALAS1 ALDH18A1 ALDH1A2 ALDH1B1 ALDH2 ALDH3A2 ALDH4A1 ALDH5A1 ALDH7A1 ALDH9A1 ALG1 ALG13 ALKBH5 ALMS1 AMIGO2 ANAPC1 ANAPC16 ANAPC5 ANGEL2 ANK2 ANK3 ANKHD1 ANKLE2 ANKMY2 ANKRD27 ANKRD42 ANO6 ANP32B ANP32E AP1AR AP1B1 AP1G1 AP1M1 AP2A1 AP2A2 AP2B1 AP2M1 AP3B1 AP3D1 AP3M1 AP4E1 AP4S1 APBA2 APBB2 APC API5 APOBEC3C APOOL APP APPL1 APPL2 AQR ARAF ARCN1 ARF4 ARF5 ARF6 ARFGAP1 ARFGAP2 ARFGAP3 ARFGEF1 ARFGEF2 ARFGEF3 ARFIP1 ARG2 ARGLU1 ARHGAP1 ARHGAP35 ARHGEF10 ARHGEF2 ARID2 ARID3A ARID3B ARID4B ARL1 ARL13B ARMC1 ARMCX2 ARMCX3 ASAP1 ASF1A ASF1B ASNS ASTN1 ATAD3A ATAD3B ATAD3C ATAD5 ATF6 ATG2B ATP13A3 ATP1A1 ATP1B3 ATP2A2 ATP2B1 ATP2C1 ATP5F1A ATP5F1B ATP5F1C ATP5F1D ATP5F1E ATP5MG ATP5PB ATP5PD ATP5PF ATP5PO ATP6AP1 ATP6AP2 ATP6V1A ATP6V1B2 ATP6V1D ATP6V1E1 ATP6V1F ATP7A ATP7B ATPAF1 ATPAF2 ATRX ATXN10 ATXN2 AUP1 AURKAIP1 AURKB AXIN1 AXIN2 B4GALT3 BACC1 BAG2 BAG3 BAG4 BAG5 BAIAP2 BAIAP2L1 BANF1 BASP1 BAZ1B BBX BCAP31 BCAT2 BCCIP BCKDHA BCKDHB BCL11A BCL2L13 BCOR BCR BCS1L BET1 BET1L BIRC5 BIRC6 BLM BLTP3A BLTP3B BLVRA BLZF1 BMP2K BMS1 BOP1 BORCS5 BORCS6 BORCS7 BORCS8 BPTF BRD2 BRD4 BRD7 BRIP1 BRIX1 BRMS1L BSG BUB1B BUD31 BYSL C11orf98 C19orf25 C1QBP C1orf174 C1orf198 C1orf52 C6orf132 C8orf82 C9orf72 C9orf78 CACTIN CACYBP CAD CADM1 CALU CAMK2D CAMLG CAMSAP1 CAMSAP2 CANT1 CANX CARS2 CASK CAST CAT CAV1 CAVIN1 CBX1 CCDC124 CCDC137 CCDC138 CCDC47 CCDC51 CCDC86 CCNC CCNH CCNL1 CCNL2 CCP110 CCT2 CCT3 CCT4 CCT5 CCT6A CCT6B CCT7 CCT8 CD44 CDC16 CDC23 CDC27 CDC37 CDC42 CDC42EP1 CDC42EP4 CDC50A CDCA3 CDCA8 CDH2 CDK11B CDK5RAP1 CDK5RAP3 CDK7 CDK8 CDKAL1 CDKN2A CDS2 CEBPZ CEMIP2 CEP131 CEP152 CEP170 CEP192 CEP350 CEP41 CEP43 CFAP263 CFDP1 CGGBP1 CHAF1A CHAF1B CHAMP1 CHCHD2 CHCHD3 CHCHD4 CHCHD6 CHD3 CHD8 CHLSN CHM CHML CHMP4B CHMP7 CHP1 CHTOP CIC CISD1 CKAP4 CLASP2 CLCC1 CLCN7 CLGN CLINT1 CLMN CLPB CLPP CLPX CLTA CLTB CLTC CLYBL CMAS CMC2 CMC4 CMTR1 CNBP CNN3 CNNM3 CNOT12 CNP COA6 COA7 COASY COBL COBLL1 COG1 COIL COL12A1 COPA COPB1 COPB2 COPE COPG1 COPG2 COQ3 COQ5 COX11 COX14 COX15 COX16 COX17 COX19 COX4I1 COX5A COX5B COX6B1 COX6C COX7A2 COXFA4 CPAP CPD CPNE8 CPOX CRACD CRMP1 CRNKL1 CROT CRYAB CRYBG3 CS CSDE1 CSPG4 CSRP1 CSTF3 CSTPP1 CTCF CTNNA1 CTNNB1 CTNNBL1 CTNND1 CTR9 CUL3 CUX1 CWC27 CWF19L1 CYB5B CYC1 CYCS CYFIP1 CYFIP2 CYLD DAB2 DAG1 DAP3 DARS1 DARS2 DCAF7 DCP1A DCP1B DCTN3 DCTN4 DCXR DDOST DDRGK1 DDX10 DDX18 DDX19A DDX21 DDX24 DDX27 DDX31 DDX47 DDX50 DDX51 DDX52 DDX54 DDX55 DDX56 DDX6 DECR1 DECR2 DEK DENND4C DENND6A DEPDC1B DHCR7 DHFR DHRS4 DHTKD1 DHX16 DHX30 DHX33 DHX35 DHX37 DHX38 DHX40 DIABLO DIAPH1 DIDO1 DIMT1 DIP2A DIP2B DKC1 DLAT DLD DLG1 DLG5 DLST DMAP1 DMXL1 DNAH10 DNAJA1 DNAJA2 DNAJA3 DNAJB11 DNAJB6 DNAJC1 DNAJC11 DNAJC13 DNAJC16 DNAJC17 DNAJC19 DNAJC3 DNAJC7 DNAJC8 DNAJC9 DNM1L DNMT1 DNTTIP2 DOCK7 DPH1 DPH2 DPM1 DPY30 DPYSL2 DPYSL3 DPYSL4 DPYSL5 DSC2 DSC3 DSG2 DST DUT DVL1 DVL2 DVL3 DYNC1H1 DYNC1LI1 DYNLL1 EBAG9 EBNA1BP2 ECD ECE1 ECH1 ECHS1 ECI1 ECI2 ECPAS ECSIT EDC3 EDF1 EDRF1 EEA1 EEF2K EFHD1 EFNB1 EGLN1 EHBP1 EHD1 EHHADH EHMT1 EHMT2 EIF2A EIF2AK1 EIF2AK3 EIF2S1 EIF2S2 EIF4ENIF1 EIF4G3 EIF6 ELAC2 ELF2 ELL ELOA ELOB ELP1 ELP3 EMC1 EMC2 EMC3 EMC4 EMC7 EMC8 EMD EMG1 ENAH ENDOG ENTPD6 ENTR1 EPB41 EPB41L1 EPB41L3 EPHA2 EPHA4 EPHX2 EPN1 EPN2 EPRS1 EPS15L1 ERAL1 ERBIN ERCC2 ERCC3 ERCC5 ERLIN1 ERLIN2 ESF1 ESPL1 ESYT1 ESYT2 ETFA ETFB ETV6 EXD2 EXOSC10 EXOSC2 EXOSC9 EZHIP EZR FAF2 FAM120A FAM135A FAM169A FAM193B FAM219A FAM234B FAM50A FAM91A1 FANCI FAR1 FARSB FASTKD5 FBL FBLN1 FCHO2 FECH FEN1 FERMT1 FERMT2 FHL3 FKBP10 FKBP8 FLAD1 FLOT1 FLOT2 FMC1 FNBP4 FNDC3A FRAT1 FRG1 FTSJ3 FUBP3 FYN G6PD GAB1 GADD45GIP1 GAK GALNT2 GAPVD1 GAR1 GATAD2A GATAD2B GATB GATC GATD3 GBF1 GCC1 GCC2 GCDH GFER GFM1 GGA1 GGA3 GJA1 GK GLA GLI3 GLRX2 GLRX5 GLS GLUD1 GLYR1 GNAI3 GNAS GNB1 GNB2 GNB4 GNG12 GNL2 GNL3 GNPAT GOLGA2 GOLGA3 GOLGA4 GOLGA5 GOLGB1 GOLPH3 GOPC GORAB GORASP2 GOSR1 GOSR2 GPAT3 GPAT4 GPATCH1 GPATCH4 GPKOW GPRIN1 GRAMD1A GRIP1 GRIPAP1 GRN GRPEL1 GRSF1 GRWD1 GSE1 GSK3B GSKIP GSTK1 GTF2E1 GTF2E2 GTF2F1 GTF2F2 GTF2H1 GTF2H2 GTF2H3 GTF2H4 GTF2H5 GTF3C1 GTF3C2 GTF3C3 GTF3C4 GTF3C5 GTPBP10 GTPBP3 GTPBP4 GUF1 GUSB GXYLT1 GZF1 H1-0 H1-1 H1-10 HACD3 HACL1 HACL2 HADH HADHA HADHB HAGH HAL HARS2 HAT1 HAUS3 HAUS4 HAUS5 HAUS6 HAX1 HCCS HDAC1 HDAC3 HDGF HDGFL2 HDHD5 HEATR1 HELLS HFE HGS HIBCH HIGD1A HIGD2A HINT2 HIRA HIVEP1 HK1 HK2 HLA-A HLA-B HLA-C HLCS HM13 HMBOX1 HMGA1 HMGB1 HMGB2 HMGB3 HMGCL HMGN2 HMGXB4 HMOX2 HNRNPA3 HOOK3 HP1BP3 HPS3 HS6ST2 HSD17B10 HSD17B12 HSD17B4 HSD17B8 HSDL2 HSP90AA1 HSP90AB1 HSPA1A HSPA1L HSPA2 HSPA4 HSPA4L HSPA5 HSPA6 HSPA8 HSPA9 HSPBP1 HSPD1 HSPE1 HSPH1 HTRA2 HUWE1 HYOU1 IARS1 IARS2 IBA57 ICAM5 ICMT IDH3A IDH3B IGF2BP2 IGF2BP3 IGF2R IK IMMT IMP3 IMP4 INCENP INF2 INTS1 IP6K1 IPO4 IPO5 IPO7 IRAK1 IRS4 ISCA1 ISCU ISOC1 ISY1 ISYNA1 ITGA2 ITGA3 ITGA5 ITGA6 ITGAV ITGB1 ITIH2 ITM2C ITSN1 ITSN2 JMJD1C JPH1 JPT1 KANK2 KARS1 KAT14 KAT2A KAT2B KBTBD6 KCMF1 KCNB2 KDM1A KDM2B KDM6A KEAP1 KGD4 KIAA0319L KIAA1143 KIAA1191 KIAA1671 KIDINS220 KIF16B KIF18B KIF1A KIF23 KIF2C KIF4A KIF5C KIFC1 KLC2 KLC4 KMT2B KMT2D KNOP1 KPNA1 KPNA2 KPNA3 KPNA4 KPNA5 KPNA6 KPNB1 KRI1 KRR1 KTN1 KXD1 L3MBTL3 LACTB LAMP1 LAMTOR1 LAMTOR2 LAMTOR3 LAMTOR5 LANCL1 LARP1 LARP1B LARP4 LARP7 LARS1 LARS2 LAS1L LASP1 LBR LEMD2 LEMD3 LETM1 LGALS3BP LIG3 LIMA1 LIMCH1 LIN28B LIN7C LLGL1 LLPH LMAN1 LMF2 LMNA LMNB1 LMNB2 LNPEP LONP1 LONP2 LRBA LRP8 LRPPRC LRRC49 LRRC59 LRWD1 LSG1 LSM1 LSM8 LSR LTAP1 LTV1 LYAR LYPLAL1 LYRM4 LYRM7 LZTFL1 MACF1 MACO1 MACROD2 MAGED2 MAGOHB MAGT1 MAK16 MALSU1 MAP3K7 MAP4K5 MAP7D1 MAP7D3 MAPRE2 MAPT MARCKS MARCKSL1 MARK2 MARK3 MARS2 MAT2A MAVS MAZ MB21D2 MBD3 MBIP MBOAT7 MBTPS1 MCAM MCCC1 MDC1 MDH2 ME2 MED1 MED10 MED11 MED12 MED12L MED13 MED13L MED14 MED15 MED16 MED17 MED18 MED19 MED20 MED21 MED22 MED23 MED24 MED25 MED27 MED28 MED29 MED30 MED31 MED4 MED6 MED7 MED8 MED9 MEN1 MEPCE MESD MET MFAP1 MFF MGA MGME1 MGST1 MGST3 MIA3 MICU1 MICU2 MIDEAS MIGA1 MIOS MIS18A MIX23 MKI67 MLF2 MLLT1 MLLT11 MMAB MMGT1 MMUT MNAT1 MOB4 MOGS MON2 MORC2 MOSPD2 MOV10 MPHOSPH10 MPP7 MPRIP MRM1 MRM2 MRM3 MRPL1 MRPL10 MRPL11 MRPL12 MRPL13 MRPL14 MRPL15 MRPL16 MRPL17 MRPL18 MRPL19 MRPL2 MRPL20 MRPL21 MRPL22 MRPL23 MRPL24 MRPL27 MRPL28 MRPL3 MRPL30 MRPL32 MRPL33 MRPL35 MRPL37 MRPL38 MRPL39 MRPL4 MRPL40 MRPL41 MRPL42 MRPL43 MRPL44 MRPL45 MRPL46 MRPL47 MRPL48 MRPL49 MRPL50 MRPL51 MRPL52 MRPL53 MRPL55 MRPL57 MRPL58 MRPL9 MRPS10 MRPS11 MRPS12 MRPS14 MRPS15 MRPS16 MRPS17 MRPS18A MRPS18B MRPS18C MRPS2 MRPS21 MRPS22 MRPS23 MRPS24 MRPS25 MRPS26 MRPS27 MRPS28 MRPS30 MRPS31 MRPS33 MRPS34 MRPS35 MRPS5 MRPS6 MRPS7 MRPS9 MRS2 MRTFB MRTO4 MSH2 MSH3 MSH6 MSN MT-CO2 MTA1 MTA3 MTARC2 MTBP MTDH MTERF3 MTFR1 MTFR2 MTHFD1L MTHFD2 MTIF2 MTMR1 MTMR6 MTNAP1 MTPAP MTR MTRES1 MTRF1 MTRF1L MTX1 MTX2 MTX3 MXRA7 MYBBP1A MYCBPAP MYH10 MYH13 MYH14 MYL12A MYO19 MYO1B MYO1C MYO1D MYO6 MYOF MYSM1 MZT2B NAA50 NACA NACC1 NADK2 NAGLU NAP1L1 NAP1L4 NAPA NAPG NARS2 NASP NAT10 NBEA NBR1 NCBP1 NCBP2 NCK1 NCKAP1 NCOA7 NCOR1 NCOR2 NCR3LG1 NCSTN NDC1 NDRG1 NDUFA10 NDUFA12 NDUFA13 NDUFA2 NDUFA5 NDUFA6 NDUFA7 NDUFA8 NDUFA9 NDUFAB1 NDUFAF1 NDUFAF2 NDUFAF3 NDUFAF4 NDUFAF5 NDUFAF7 NDUFB10 NDUFB11 NDUFS1 NDUFS2 NDUFS3 NDUFS4 NDUFS5 NDUFS6 NDUFS7 NDUFS8 NDUFV1 NDUFV2 NECTIN2 NELFB NEMP1 NF2 NFIA NFIC NFS1 NFXL1 NGDN NGRN NHERF1 NIBAN2 NIFK NIM1K NIP7 NIPSNAP1 NIPSNAP2 NISCH NKRF NME2 NME3 NME4 NMNAT1 NMT1 NNT NOA1 NOC2L NOC3L NOC4L NOL10 NOL12 NOL6 NOL8 NOL9 NOLC1 NOM1 NOP14 NOP16 NOP2 NOP53 NOP56 NOP58 NOS1AP NOSIP NOTCH2 NPLOC4 NPM1 NPM3 NRDC NSDHL NSF NSRP1 NSUN2 NSUN4 NT5DC2 NT5DC3 NT5E NTPCR NUBPL NUCLEOLIN NUDCD2 NUDT12 NUDT19 NUDT8 NUMA1 NUMB NUMBL NUP107 NUP133 NUP153 NUP155 NUP160 NUP188 NUP205 NUP210 NUP35 NUP37 NUP43 NUP50 NUP85 NUP93 NUP98 NUSAP1 NVL OAT OCIAD1 OCLN OCRL OFD1 OGA OGDH OGFOD3 OMA1 OPA1 ORC2 ORC3 ORC4 OSBPL10 OSBPL11 OSBPL8 OSBPL9 OTUB1 OTUD4 OXA1L OXCT1 OXSM P4HA1 PABPC4 PACSIN2 PAF1 PAFAH1B1 PAK1IP1 PAK4 PALM2AKAP2 PALMD PAM16 PARG PARN PARP1 PAXIP1 PBRM1 PCBP2 PCGF6 PCID2 PCK2 PCM1 PCMT1 PCYOX1L PCYT1A PDCD11 PDCD5 PDCL PDCL3 PDE12 PDGFC PDHA1 PDHB PDHX PDIA3 PDIA4 PDK1 PDK2 PDK3 PDLIM1 PDLIM5 PDP1 PDP2 PDPR PDS5A PDS5B PDXDC1 PDZD8 PEAK1 PECR PELP1 PES1 PEX14 PEX19 PEX5 PFDN1 PFDN2 PFDN4 PFDN5 PFDN6 PFKL PFKM PFKP PGAM5 PGRMC1 PGRMC2 PHACTR4 PHAX PHB1 PHB2 PHF3 PHYH PIAS2 PICALM PIK3C2A PIK3C3 PIK3R1 PIK3R2 PIK3R3 PIK3R4 PIKFYVE PINX1 PIP4P1 PITRM1 PKN2 PKP2 PLCB1 PLCB3 PLD3 PLD6 PLEKHA1 PLEKHM3 PLGRKT PLS1 PLS3 PMPCA PMPCB PNISR PNMA2 PNPLA8 PNPT1 POGZ POLA1 POLA2 POLD1 POLD2 POLD3 POLDIP2 POLDIP3 POLG POLG2 POLR1A POLR1B POLR1C POLR1E POLR1G POLR2B POLR3C POLRMT POM121 POM121C POMP PON2 POP1 POTEJ PPA2 PPAN PPFIBP1 PPFIBP2 PPIF PPIL1 PPIL2 PPIL3 PPIL4 PPIP5K2 PPM1F PPM1G PPP1R2 PPP1R21 PPP1R37 PPP1R9B PPP3CA PPP4R3A PPP6C PPP6R1 PPP6R3 PPTC7 PQBP1 PRDX3 PREB PREPL PRIM1 PRIM2 PRKACA PRKACB PRKAG1 PRKAR1A PRKAR1B PRKAR2A PRKAR2B PRKCSH PRKDC PRKRA PRMT1 PRMT7 PROSER1 PRPF3 PRPF38A PRRC2C PRUNE1 PSIP1 PSMA1 PSMA2 PSMA3 PSMA4 PSMA5 PSMA7 PSMB1 PSMB2 PSMB3 PSMB4 PSMB6 PSMB7 PSMB8 PSMD12 PSMD4 PSMD6 PSMD7 PSME1 PSME2 PSMG1 PSMG2 PSMG3 PSMG4 PTCD1 PTCD3 PTGR3 PTK7 PTPMT1 PTPN1 PTPN13 PTPN23 PTRH2 PUM3 PURA PURB PUS1 PUS7 PVR PWP1 PWP2 PYCR1 PYCR2 PYURF QRSL1 R3HCC1L RAB10 RAB11A RAB11FIP1 RAB11FIP5 RAB13 RAB14 RAB1A RAB1B RAB21 RAB35 RAB3GAP1 RAB3GAP2 RAB5A RAB5C RAB6A RAB7A RAB9A RABEP1 RABGAP1 RABGEF1 RABGGTA RABGGTB RABL3 RABL6 RACGAP1 RAD18 RAD21 RAD23A RAD50 RADX RAE1 RAI14 RALGAPA1 RALGAPA2 RALGAPB RALY RAPGEF6 RBBP4 RBBP5 RBBP7 RBFOX2 RBM11 RBM14 RBM19 RBM28 RBM33 RBM34 RBM6 RBSN RCC2 RCL1 RCN1 RCOR1 RDX REEP5 RELCH RELL1 REPIN1 RETREG1 REXO4 RFC1 RFC2 RFC3 RFC4 RFC5 RFLNB RFTN1 RFX5 RFXAP RGP1 RHOC RHOG RHOT2 RIC1 RICTOR RIF1 RINT1 RIOX1 RMDN2 RMDN3 RMP64 RNASEH2A RNASEH2B RNF113A RNF149 RNF185 RNF2 RNF20 ROCK1 ROCK2 RPA1 RPA2 RPA3 RPAP1 RPF2 RPL10A RPL11 RPL12 RPL13 RPL13A RPL14 RPL17 RPL18 RPL18A RPL19 RPL26 RPL26L1 RPL28 RPL29 RPL3 RPL30 RPL31 RPL32 RPL35A RPL36 RPL36A RPL37A RPL39 RPL4 RPL5 RPL6 RPL7 RPL7A RPL7L1 RPL8 RPLP0 RPLP1 RPLP2 RPN1 RPN2 RPP30 RPS11 RPS12 RPS13 RPS14 RPS17 RPS18 RPS23 RPS24 RPS27 RPS27L RPS29 RPS3A RPS4X RPS6 RPS6KC1 RPS8 RPS9 RRAGA RRAGC RRBP1 RRM2 RRP1 RRP12 RRP15 RRP1B RRP8 RRP9 RRS1 RSBN1 RSBN1L RSKR RSL1D1 RSL24D1 RTF1 RTF2 RTN4 RTN4IP1 RUFY1 RUFY2 RUFY3 S100A6 SACK1B SAFB2 SAMM50 SANBR SAP130 SAR1A SARNP SARS2 SASS6 SBF1 SBNO1 SCAMP1 SCAMP3 SCARB1 SCFD1 SCIN SCML2 SCO1 SCO2 SCP2 SCRIB SCYL2 SCYL3 SDAD1 SDF2L1 SDHA SDHAF4 SDHB SEC11A SEC13 SEC16A SEC22B SEC23A SEC23B SEC23IP SEC24A SEC24B SEC31A SEC61A1 SEC63 SEH1L SEL1L2 SEMA4C SENP1 SENP2 SENP6 SEPTIN6 SEPTIN8 SERPINH1 SET SETX SFXN1 SFXN2 SFXN4 SH2D4A SH3GLB2 SHC1 SHCBP1 SHISA2 SHMT2 SIN3A SIN3B SINHCAF SIRT2 SIRT3 SKA2 SKIC8 SLC12A2 SLC12A4 SLC12A6 SLC12A7 SLC16A1 SLC19A1 SLC1A5 SLC20A2 SLC25A1 SLC25A10 SLC25A11 SLC25A12 SLC25A13 SLC25A22 SLC25A25 SLC25A3 SLC25A4 SLC25A40 SLC25A46 SLC25A5 SLC25A6 SLC29A1 SLC2A1 SLC30A1 SLC30A5 SLC30A6 SLC30A9 SLC38A1 SLC38A2 SLC39A10 SLC39A14 SLC39A7 SLC3A2 SLC4A1AP SLC4A7 SLC6A15 SLC6A8 SLC7A2 SLC7A5 SLIRP SLX9 SMAP2 SMARCA1 SMARCA4 SMARCA5 SMARCC2 SMC1A SMC2 SMC3 SMC4 SMCHD1 SMCR8 SMG7 SMIM12 SMNDC1 SMPD4 SMTN SMU1 SNAP23 SNAP29 SNAP47 SNAPIN SND1 SNRPA SNRPG SNTB1 SNTB2 SNU13 SNW1 SNX1 SNX2 SNX27 SNX29 SNX3 SNX30 SNX4 SNX5 SNX6 SOAT1 SORBS1 SP1 SPAG5 SPAG7 SPATS2L SPCS2 SPCS3 SPDL1 SPRY1 SPRY4 SPRYD4 SPTBN5 SQSTM1 SRFBP1 SRGAP2 SRP14 SRP68 SRP72 SRPRA SRPRB SSB SSBP1 SSR1 SSR3 SSRP1 STAG1 STAG2 STAM STAM2 STAU1 STBD1 STEAP3 STEEP1 STIM1 STIM2 STK10 STK11IP STMN1 STOML2 STON1 STON2 STRBP STRIP1 STRN STRN3 STRN4 STT3A STT3B STUB1 STX10 STX12 STX16 STX18 STX5 STX6 STX7 STX8 SUCLA2 SUCLG1 SUCLG2 SUDS3 SUFU SUGP1 SUGP2 SUPT16H SUPT20H SUPT5H SUPV3L1 SURF4 SURF6 SVIL SWAP70 SYAP1 SYNJ1 SYNRG TAB1 TACC1 TACC2 TACO1 TADA2A TADA2B TADA3 TAF1 TAF1L TAF2 TAF4 TAF5 TAF6 TAF6L TAF9 TANC1 TAPT1 TARS2 TBC1D19 TBC1D22A TBC1D22B TBC1D23 TBC1D5 TBL1XR1 TBL3 TBP TBR1 TCEAL1 TCHH TCP1 TCP11L1 TCP11L2 TDP2 TDRD3 TDRKH TEAD1 TECR TENM2 TENM3 TES TEX10 TEX2 TFAM TFG TFRC TGFBR1 TGOLN2 THBS1 THEM4 THG1L THNSL1 TIE1 TIMCC TIMM10 TIMM13 TIMM21 TIMM44 TIMM50 TIMM8A TIMM8B TIMM9 TIMMDC1 TJAP1 TLE1 TLE3 TLK1 TLN1 TMA7 TMED8 TMEM106B TMEM106C TMEM126B TMEM131 TMEM209 TMEM230 TMEM259 TMEM263 TMEM33 TMEM87A TMF1 TMLHE TMOD3 TMPO TMX1 TNFRSF10B TNIK TNRC6A TNRC6B TNRC6C TOMM20 TOMM22 TOMM40 TOMM70 TONSL TOP1 TOR1AIP1 TOR1AIP2 TP53 TP53BP1 TPD52 TPD52L2 TPGS1 TPM1 TPM4 TPP1 TPR TPX2 TRAK1 TRAK2 TRAP1 TRAPPC1 TRAPPC10 TRAPPC11 TRAPPC12 TRAPPC13 TRAPPC2B TRAPPC2L TRAPPC3 TRAPPC4 TRAPPC5 TRAPPC6B TRAPPC8 TRAPPC9 TRIAP1 TRIM13 TRIM9 TRIOBP TRIP11 TRIP13 TRMT1 TRMT10C TRMT11 TRMT112 TRMT1L TRMT5 TRMT61B TRPM7 TRRAP TSC22D3 TSFM TSR1 TTC1 TTC19 TTC4 TTC5 TTK TTN TUBA1A TUBA1B TUBA1C TUBA4A TUBAL3 TUBB2A TUBB2B TUBB3 TUBB6 TUBG1 TUBG2 TUBGCP2 TUBGCP3 TUBGCP4 TUBGCP5 TUBGCP6 TUFM TULP3 TXN TXNDC9 TXNL1 TYSND1 UBE2I UBE2J1 UBE2N UBE2O UBE2V2 UBE4A UBIAD1 UBN1 UBN2 UBR4 UBR7 UBXN4 UCHL1 UFL1 UGT8 UIMC1 UNC5B UPF1 UQCC1 UQCC2 UQCC6 UQCRB UQCRC1 UQCRC2 UQCRFS1 UQCRH URB1 USO1 USP11 USP30 USP32 USP36 USP39 USP47 USP48 USP7 USP8 UTP14A UTP18 UTP20 UTP23 UTP25 UTP3 UTRN VAMP2 VAMP3 VAMP4 VAMP7 VAMP8 VANGL1 VAPA VAPB VARS2 VAT1 VBP1 VDAC1 VDAC2 VEZT VIPAS39 VMA12 VMA22 VPS13A VPS13B VPS13C VPS13D VPS16 VPS18 VPS33A VPS33B VPS45 VPS51 VPS54 VPS8 VRK2 VTI1A VTI1B VWA8 WAPL WARS2 WASF2 WASHC2A WASHC2C WASHC3 WASHC4 WASHC5 WDCP WDHD1 WDR1 WDR11 WDR12 WDR18 WDR20 WDR3 WDR36 WDR41 WDR43 WDR44 WDR45 WDR5 WDR55 WDR6 WDR62 WDR7 WDR70 WIZ WNK1 WRNIP1 WWOX XAB2 XPNPEP3 XPOT XRCC1 XRCC5 XRCC6 YARS2 YEATS2 YES1 YKT6 YME1L1 YTHDC2 YTHDF1 YTHDF2 YTHDF3 YWHAG YY1 ZBTB10 ZBTB33 ZBTB35 ZC2HC1A ZC3H15 ZC3H4 ZC3HAV1 ZCCHC3 ZCCHC8 ZDHHC20 ZDHHC5 ZFP14 ZFP30 ZFP91 ZFPL1 ZFR ZFYVE16 ZFYVE9 ZKSCAN1 ZKSCAN3 ZKSCAN4 ZKSCAN8 ZMAT2 ZMYM2 ZMYM4 ZNF146 ZNF281 ZNF286A ZNF292 ZNF318 ZNF512 ZNF512B ZNF609 ZNF638 ZNF644 ZNF658 ZNF691 ZNF724 ZNF780A ZNF830 ZNF850 ZRANB2 ZSCAN21 ZZZ3

Column: 41467_2018_3523_MOESM4_ESM.xlsx-d-Unnamed_3
Caption: (cor = 0.88–0.99) single-step affinity purification results as vector with only StrepIII-tag (Supplementary Fig. **1d**)  Supplementary Data 1(XLSX 794 kb)
Genes (177): ACAD11 AQR ARID4B BCCIP BRD8 BRIP1 CCNC CCNH CCNL1 CCNL2 CDC16 CDC27 CDC37 CDK11B CDK7 CDK8 CHD5 CNBP COIL CTR9 DDX10 DDX52 DDX56 DUT ECH1 EHMT1 ELL ELOA ELOB ERCC2 ERCC3 ERCC5 ESF1 FTSJ3 GNL2 GPALPP1 GTF2E1 GTF2E2 GTF2F1 GTF2H1 GTF2H2 GTF2H3 GTF2H4 GTF2H5 GTF3C1 GTF3C2 GTF3C3 GTF3C4 GTF3C5 GTPBP4 HAT1 HDGF HDGFL2 HIVEP1 HSPA1A ISY1 KAT14 KAT2A KAT2B KIF4A KPNA1 LARP7 LAS1L LYAR MASTL MAZ MBIP MDC1 MED1 MED10 MED11 MED12 MED12L MED13 MED13L MED14 MED15 MED16 MED17 MED18 MED19 MED20 MED21 MED22 MED23 MED24 MED25 MED27 MED28 MED29 MED30 MED31 MED4 MED6 MED7 MED8 MED9 MEPCE MFAP1 MGA MKI67 MNAT1 MRPS12 MSH2 MTA3 MTBP MYSM1 NACC1 NAT10 NSRP1 NUP205 PAF1 PCGF6 PCID2 PES1 PNISR POLA1 POLA2 POLH POLR1A POLR1B POLR3C PPIL2 PPM1G PPP4R3A PRIM1 PRIM2 PUS7 PWP1 RAD18 RADX RBM28 RBM33 RIF1 RNF20 RNF40 RPA2 RPL39 RRP1B SBNO1 SEC13 SEC16A SKIC8 SLC4A1AP SRRM1 SUGP2 SURF6 TADA2A TADA3 TAF1 TAF2 TAF4 TAF5 TAF6 TAF6L TAF9B TEX10 TP53BP1 TPR WAC WAPL WDHD1 WDR5 WDR70 WIZ XAB2 YEATS2 YTHDF3 ZBTB35 ZFP30 ZMYM4 ZNF281 ZNF512 ZNF687 ZNF830 ZSCAN21 ZZZ3

Column: 41467_2018_3523_MOESM4_ESM.xlsx-e-Unnamed_1
Caption: (cor = 0.88–0.99) single-step affinity purification results as vector with only StrepIII-tag (Supplementary Fig. **1d**)  Supplementary Data 1(XLSX 794 kb)
Genes (42): ARPC1B ARPC2 ARPC3 ARPC4 ARPC5 CCNC CCNH CDC37 CDK7 CDK8 ERCC2 ERCC3 ERCC5 MED1 MED10 MED11 MED12 MED12L MED13 MED13L MED14 MED15 MED16 MED17 MED18 MED19 MED20 MED21 MED22 MED23 MED24 MED25 MED27 MED28 MED29 MED30 MED31 MED4 MED6 MED7 MED8 MED9
